Source: Rummagene, which extracts columns of genes from supplementary tables. Genes are given as human symbols even where the study used another organism, and not in the table's order.

Genes (19): ARNT2, B3GNT8, BMAL2, CASKIN2, CDK6, CYP27A1, DNAH10, HSBP1L1, INSIG2, KIAA0513, MRPL3, PI4KB, PLAAT4, PPP2R3A, RPAP2, SEC16A, SEC61A2, SLC38A12, TMEM94
Column: MGG3-7-e00729-s003.xlsx-Sheet1-Unnamed_1
Caption: MRPL3, were the independent predictors for prognosis. The detailed information was shown in Table **S1**  Click here for additional data file

Paper: PMC6625361
